Source: Rummagene, which extracts columns of genes from supplementary tables. Genes are given as human symbols even where the study used another organism, and not in the table's order.

Genes (713): A1CF ABT1 ACAA2 ACTN4 ADAD2 ADARB1 ADK AGO1 AGO2 AGO3 AHNAK AIMP1 AK8 AKAP17A ALDH18A1 ALDH6A1 ALYREF ANXA2 APEH APOBEC3A APOBEC3B APOBEC3C APOBEC3D APOBEC3F APOBEC3G APOBEC3H ARL6IP4 ASCC1 ASCC3 ASS1 ATP5F1C BCCIP BCDIN3D BMS1 BOLL BST2 BTG1 BTG2 BTG3 BTG4 BTN3A3 BUD13 BYSL BZW1 C1D C1orf35 CALR CAVIN1 CCAR2 CCDC137 CCDC59 CCDC9 CCNL1 CCNL2 CCT4 CCT6A CDC42EP4 CDK12 CELF1 CELF3 CELF5 CHAF1B CHD2 CHTOP CIRBP CIRSR CISD2 CLASRP CLK2 CLK3 CLP1 CMSS1 CNBP CNOT10 CNOT2 CNOT3 CNOT4 CNOT6 CNOT6L CNOT7 COA6 CORO1A CPEB1 CPEB2 CPEB4 CPNE3 CPSF1 CPSF2 CPSF3 CPSF4 CPSF4L CPSF6 CPSF7 CSTF1 CSTF2T CSTF3 CTNNA1 CWC15 DARS1 DAZ3 DAZ4 DAZAP1 DBR1 DCD DCN DCP1A DCP2 DDX1 DDX11 DDX17 DDX18 DDX19A DDX19B DDX20 DDX21 DDX23 DDX27 DDX28 DDX31 DDX39A DDX41 DDX43 DDX47 DDX49 DDX5 DDX50 DDX52 DDX53 DDX54 DDX55 DDX56 DDX59 DDX6 DDX60 DGCR8 DHX16 DHX30 DHX33 DHX35 DHX36 DHX37 DHX40 DHX57 DHX58 DHX8 DICER1 DIMT1 DKC1 DMGDH DNAJC17 DNAJC2 DNAJC5 DND1 DNTTIP2 DPPA5 DUS2 DUT DYNC1H1 DYNC1LI1 DZIP3 EBNA1BP2 EDC3 EDF1 EEF1A1 EEF2 EFTUD2 EIF2AK2 EIF2S2 EIF3C EIF3D EIF3G EIF3H EIF3L EIF4A1 EIF4A3 EIF4B EIF4H EIF5B ELAC2 ELAPOR1 ELAVL2 ELAVL4 ELMOD3 ENOX2 ERAL1 ERCC3 ERI3 ESRP1 EXOSC10 EXOSC2 EZR FAM120A FAM32A FANCM FASN FASTK FASTKD1 FASTKD2 FASTKD3 FASTKD4 FBL FCF1 FDPS FIP1L1 FKBP3 FKBP4 FLYWCH2 FRG1 FSAF1 FSCN1 FTO FTSJ3 FUBP1 FUBP3 FUS FXR2 FZD3 FZD8 G3BP1 G3BP2 GANAB GAPDH GAR1 GFM1 GLE1 GLRX3 GNL2 GNL3 GNL3L GPANK1 GPATCH2 GPATCH4 GRB2 GRN GSPT1 GSPT2 GTF2E2 GTF2F1 GTPBP10 GTPBP4 GTSF1 GTSF1L H1-2 HADHB HDGF HEATR1 HERC5 HFM1 HMGB2 HNRNPA1 HNRNPC HNRNPCL1 HNRNPD HNRNPH1 HNRNPH2 HNRNPK HNRNPLL HNRNPR HNRNPUL1 HSP90AA1 HSP90AB1 HSPA8 HSPA9 HSPB1 HSPD1 HTATSF1 IFI16 IFIH1 IFIT2 IGF2BP1 IGF2BP2 IGF2BP3 ILF2 ILF3 INTS11 INTS6 ISY1 KHDRBS2 KNOP1 KRR1 KRT18 LARP1 LARP1B LARP4 LARP4B LARP6 LARP7 LGALS3 LIN28A LIN28B LLPH LSM1 LSM10 LSM2 LSM3 LSM4 LSM5 LSM6 LSM7 LUC7L2 LUC7L3 LYAR MAK16 MAP4 MATR3 MAZ MBNL1 MBNL2 MDH2 MECP2 MEPCE METTL16 METTL3 MFAP1 MRM1 MRM3 MRPL1 MRPL11 MRPL13 MRPL3 MRPL30 MRPL32 MRPL37 MRPL39 MRPL4 MRPL41 MRPL42 MRPL43 MRPL45 MRPS11 MRPS15 MRPS23 MRPS24 MRPS30 MRPS31 MRPS35 MRPS5 MRTO4 MSI2 MTPAP MTREX NAA15 NAA38 NANOS3 NAP1L3 NAT10 NDUFV3 NELFE NGDN NGRN NHP2 NIFK NIP7 NMD3 NOA1 NOB1 NOC2L NOL10 NOL12 NOL7 NOL8 NOLC1 NONO NOP10 NOP16 NOP2 NOP56 NOP58 NOP9 NOSIP NOVA1 NPM1 NPM3 NSA2 NSUN2 NUDT16 NUDT16L1 NUDT21 NUFIP2 NUP35 NUSAP1 NVL NXF1 NXF2 NXF3 P4HB PA2G4 PABPC5 PABPN1L PAPOLG PARN PARP12 PATL1 PCBP1 PCBP3 PCBP4 PDIA3 PDIA4 PEG10 PES1 PHF5A PHF6 PINX1 PIWIL1 PIWIL2 PIWIL4 PKM PLPP6 PLRG1 PNLDC1 PNN PNRC2 POLDIP3 POLK POLR2G POLR3E POU5F1 PPAN PPIA PPIG PPIL4 PPP1CA PPP1CB PRKRA PRP4K PRPF19 PRPF3 PRPF31 PRPF38B PRPF4 PRPF40A PRPF6 PRR3 PRRC2B PSMC1 PSMD4 PSPC1 PTBP1 PTBP3 PTCD1 PTCD2 PTCD3 PTRH1 PUF60 PUM3 PURB PURG PUS7 PUS7L PWP2 QKI RACK1 RALY RALYL RAN RBBP6 RBFOX2 RBM10 RBM11 RBM12 RBM14 RBM15 RBM15B RBM17 RBM18 RBM19 RBM22 RBM23 RBM24 RBM25 RBM26 RBM28 RBM3 RBM33 RBM34 RBM4 RBM42 RBM45 RBM46 RBM47 RBM5 RBM6 RBM7 RBM8A RBMS1 RBMX RBMX2 RBPMS RC3H2 RDX REPIN1 REXO4 RIDA RNPC3 RNPS1 RO60 RPGR RPL10A RPL13A RPL14 RPL15 RPL18A RPL19 RPL21 RPL22 RPL23 RPL23A RPL27 RPL28 RPL3 RPL30 RPL31 RPL32 RPL35 RPL36 RPL4 RPL5 RPL6 RPL7 RPL8 RPLP0 RPN1 RPP21 RPP25 RPP30 RPS10 RPS11 RPS15A RPS19BP1 RPS2 RPS20 RPS21 RPS24 RPS28 RPS3 RPS3A RPS4X RPS6 RPS7 RPS8 RPUSD3 RPUSD4 RRP36 RRP7A RRP8 RRS1 RSL1D1 RTCA RTN4 S100A4 SAFB2 SAMD4A SAMSN1 SARNP SART3 SBDS SCAF11 SCAF8 SCG3 SEC61B SEC63 SECISBP2 SERBP1 SF1 SF3A1 SF3A2 SF3B2 SF3B3 SF3B4 SFPQ SFSWAP SKIC2 SLBP SLC25A5 SLC3A2 SLC7A9 SLIRP SMG6 SMN1 SMNDC1 SNIP1 SNRNP27 SNRNP35 SNRNP40 SNRNP70 SNRPA SNRPB SNRPB2 SNRPE SNRPF SNRPG SNRPN SNU13 SNURF SNW1 SPATS2 SPATS2L SRBD1 SREK1 SRFBP1 SRP14 SRP68 SRPK2 SRPRA SRSF10 SRSF11 SRSF12 SRSF2 SRSF3 SRSF4 SRSF6 SRSF7 SRSF8 SRSF9 SSBP1 SSRP1 STAU1 STAU2 STIP1 STXBP1 SUCLG1 SUGP1 SUGP2 SUMO1 SUPT5H SUPV3L1 SURF6 SYF2 SYMPK SYNCRIP TARDBP TASOR TDRD3 TDRD9 TEFM TENT5A TERT TES TFB1M TFIP11 THOC1 THOC3 THOC5 THOC6 THRAP3 THUMPD1 TIAL1 TOB2 TOE1 TOP3B TPD52L2 TPT1 TRA2A TRA2B TRAP1 TRIM39 TRIM56 TRIP6 TRMT10C TRMT1L TRMT2A TRMT6 TRMU TRNAU1AP TRUB2 TSLIG3A TSR1 TUFM TUT4 TUT7 TWF2 U2AF1 U2AF2 UBAP2L UBE2I UCHL5 USP32 USP36 UTP11 UTP15 UTP23 UTP25 UTP3 UTP4 WDR3 WDR33 WDR36 WDR6 XPO1 XPO5 XRCC6 XRN2 YARS1 YTHDC1 YTHDF1 YWHAE YWHAG ZC3H14 ZC3H18 ZC3H7A ZC3H8 ZC3HAV1 ZCCHC17 ZCCHC7 ZCRB1 ZFC3H1 ZFP36L1 ZFP36L2 ZGPAT ZMAT3 ZRANB2 ZRSR2 ZYX
Column: 41587_2023_2014_MOESM2_ESM.xlsx-Table_S1-Symbol

Genes (713): A1CF ABT1 ACAA2 ACTN4 ADAD2 ADARB1 ADK AGO1 AGO2 AGO3 AHNAK AIMP1 AK8 AKAP17A ALDH18A1 ALDH6A1 ALYREF ANXA2 APEH APOBEC3A APOBEC3B APOBEC3C APOBEC3D APOBEC3F APOBEC3G APOBEC3H ARL6IP4 ASCC1 ASCC3 ASS1 ATP5F1C BCCIP BCDIN3D BMS1 BOLL BST2 BTG1 BTG2 BTG3 BTG4 BTN3A3 BUD13 BYSL BZW1 C1D C1orf35 CALR CAVIN1 CCAR2 CCDC137 CCDC59 CCDC9 CCNL1 CCNL2 CCT4 CCT6A CDC42EP4 CDK12 CELF1 CELF3 CELF5 CHAF1B CHD2 CHTOP CIRBP CIRSR CISD2 CLASRP CLK2 CLK3 CLP1 CMSS1 CNBP CNOT10 CNOT2 CNOT3 CNOT4 CNOT6 CNOT6L CNOT7 COA6 CORO1A CPEB1 CPEB2 CPEB4 CPNE3 CPSF1 CPSF2 CPSF3 CPSF4 CPSF4L CPSF6 CPSF7 CSTF1 CSTF2T CSTF3 CTNNA1 CWC15 DARS1 DAZ3 DAZ4 DAZAP1 DBR1 DCD DCN DCP1A DCP2 DDX1 DDX11 DDX17 DDX18 DDX19A DDX19B DDX20 DDX21 DDX23 DDX27 DDX28 DDX31 DDX39A DDX41 DDX43 DDX47 DDX49 DDX5 DDX50 DDX52 DDX53 DDX54 DDX55 DDX56 DDX59 DDX6 DDX60 DGCR8 DHX16 DHX30 DHX33 DHX35 DHX36 DHX37 DHX40 DHX57 DHX58 DHX8 DICER1 DIMT1 DKC1 DMGDH DNAJC17 DNAJC2 DNAJC5 DND1 DNTTIP2 DPPA5 DUS2 DUT DYNC1H1 DYNC1LI1 DZIP3 EBNA1BP2 EDC3 EDF1 EEF1A1 EEF2 EFTUD2 EIF2AK2 EIF2S2 EIF3C EIF3D EIF3G EIF3H EIF3L EIF4A1 EIF4A3 EIF4B EIF4H EIF5B ELAC2 ELAPOR1 ELAVL2 ELAVL4 ELMOD3 ENOX2 ERAL1 ERCC3 ERI3 ESRP1 EXOSC10 EXOSC2 EZR FAM120A FAM32A FANCM FASN FASTK FASTKD1 FASTKD2 FASTKD3 FASTKD4 FBL FCF1 FDPS FIP1L1 FKBP3 FKBP4 FLYWCH2 FRG1 FSAF1 FSCN1 FTO FTSJ3 FUBP1 FUBP3 FUS FXR2 FZD3 FZD8 G3BP1 G3BP2 GANAB GAPDH GAR1 GFM1 GLE1 GLRX3 GNL2 GNL3 GNL3L GPANK1 GPATCH2 GPATCH4 GRB2 GRN GSPT1 GSPT2 GTF2E2 GTF2F1 GTPBP10 GTPBP4 GTSF1 GTSF1L H1-2 HADHB HDGF HEATR1 HERC5 HFM1 HMGB2 HNRNPA1 HNRNPC HNRNPCL1 HNRNPD HNRNPH1 HNRNPH2 HNRNPK HNRNPLL HNRNPR HNRNPUL1 HSP90AA1 HSP90AB1 HSPA8 HSPA9 HSPB1 HSPD1 HTATSF1 IFI16 IFIH1 IFIT2 IGF2BP1 IGF2BP2 ILF2 ILF3 INTS11 INTS6 ISY1 KHDRBS2 KNOP1 KRR1 KRT18 LARP1 LARP1B LARP4 LARP4B LARP6 LARP7 LGALS3 LIN28A LIN28B LLPH LSM1 LSM10 LSM2 LSM3 LSM4 LSM5 LSM6 LSM7 LUC7L2 LUC7L3 LYAR MAK16 MAP4 MATR3 MAZ MBNL1 MBNL2 MDH2 MECP2 MEPCE METTL16 METTL3 MFAP1 MRM1 MRM3 MRPL1 MRPL11 MRPL13 MRPL3 MRPL30 MRPL32 MRPL37 MRPL39 MRPL4 MRPL41 MRPL42 MRPL43 MRPL45 MRPS11 MRPS15 MRPS23 MRPS24 MRPS30 MRPS31 MRPS35 MRPS5 MRTO4 MSI2 MTPAP MTREX NAA15 NAA38 NANOS3 NAP1L3 NAT10 NDUFV3 NELFE NGDN NGRN NHP2 NIFK NIP7 NMD3 NOA1 NOB1 NOC2L NOL10 NOL12 NOL7 NOL8 NOLC1 NONO NOP10 NOP16 NOP2 NOP56 NOP58 NOP9 NOSIP NOVA1 NPM1 NPM3 NSA2 NSUN2 NUDT16 NUDT16L1 NUDT21 NUFIP2 NUP35 NUSAP1 NVL NXF1 NXF2 NXF3 OASL P4HB PA2G4 PABPC5 PABPN1L PAPOLG PARN PARP12 PATL1 PCBP1 PCBP3 PCBP4 PDIA3 PDIA4 PEG10 PES1 PHF5A PHF6 PINX1 PIWIL1 PIWIL2 PIWIL4 PKM PLPP6 PLRG1 PNLDC1 PNN PNRC2 POLDIP3 POLK POLR2G POLR3E POU5F1 PPAN PPIA PPIG PPIL4 PPP1CA PPP1CB PRKRA PRP4K PRPF19 PRPF3 PRPF31 PRPF38B PRPF4 PRPF40A PRPF6 PRR3 PRRC2B PSMC1 PSMD4 PSPC1 PTBP1 PTBP3 PTCD1 PTCD2 PTCD3 PTRH1 PUF60 PUM3 PURB PURG PUS7 PUS7L PWP2 QKI RACK1 RALY RALYL RAN RBBP6 RBFOX2 RBM10 RBM11 RBM12 RBM14 RBM15 RBM15B RBM17 RBM18 RBM19 RBM22 RBM23 RBM24 RBM25 RBM26 RBM28 RBM3 RBM33 RBM34 RBM4 RBM42 RBM45 RBM46 RBM47 RBM5 RBM6 RBM7 RBM8A RBMS1 RBMX RBMX2 RBPMS RC3H2 RDX REPIN1 REXO4 RIDA RNPC3 RNPS1 RO60 RPGR RPL10A RPL13A RPL14 RPL15 RPL18A RPL19 RPL21 RPL22 RPL23 RPL23A RPL27 RPL28 RPL3 RPL30 RPL31 RPL32 RPL35 RPL36 RPL4 RPL5 RPL6 RPL7 RPL8 RPLP0 RPN1 RPP21 RPP25 RPP30 RPS10 RPS11 RPS15A RPS19BP1 RPS2 RPS20 RPS21 RPS24 RPS28 RPS3 RPS3A RPS4X RPS6 RPS7 RPS8 RPUSD3 RPUSD4 RRP36 RRP7A RRP8 RRS1 RSL1D1 RTCA RTN4 S100A4 SAFB2 SAMD4A SAMSN1 SARNP SART3 SBDS SCAF11 SCAF8 SCG3 SEC61B SEC63 SECISBP2 SERBP1 SF1 SF3A1 SF3A2 SF3B2 SF3B3 SF3B4 SFPQ SFSWAP SKIC2 SLBP SLC25A5 SLC3A2 SLC7A9 SLIRP SMG6 SMN1 SMNDC1 SNIP1 SNRNP27 SNRNP35 SNRNP40 SNRNP70 SNRPA SNRPB SNRPB2 SNRPE SNRPF SNRPG SNRPN SNU13 SNURF SNW1 SPATS2 SPATS2L SRBD1 SREK1 SRFBP1 SRP14 SRP68 SRPK2 SRPRA SRSF10 SRSF11 SRSF12 SRSF2 SRSF3 SRSF4 SRSF6 SRSF7 SRSF8 SRSF9 SSBP1 SSRP1 STAU1 STAU2 STIP1 STXBP1 SUCLG1 SUGP1 SUGP2 SUMO1 SUPT5H SUPV3L1 SURF6 SYF2 SYMPK SYNCRIP TARDBP TASOR TDRD3 TDRD9 TEFM TENT5A TERT TES TFB1M TFIP11 THOC1 THOC3 THOC5 THOC6 THRAP3 THUMPD1 TIAL1 TOB2 TOE1 TOP3B TPD52L2 TPT1 TRA2A TRA2B TRAP1 TRIM39 TRIM56 TRIP6 TRMT10C TRMT1L TRMT2A TRMT6 TRMU TRNAU1AP TRUB2 TSLIG3A TSR1 TUFM TUT4 TUT7 TWF2 U2AF1 U2AF2 UBAP2L UBE2I UCHL5 USP32 USP36 UTP11 UTP15 UTP23 UTP25 UTP3 UTP4 WDR3 WDR33 WDR36 WDR6 XPO1 XPO5 XRCC6 XRN2 YARS1 YTHDC1 YTHDF1 YWHAE YWHAG ZC3H14 ZC3H18 ZC3H7A ZC3H8 ZC3HAV1 ZCCHC17 ZCCHC7 ZCRB1 ZFC3H1 ZFP36L1 ZFP36L2 ZGPAT ZMAT3 ZRANB2 ZRSR2 ZYX
Column: 41587_2023_2014_MOESM2_ESM.xlsx-Table_S2-Symbol; 41587_2023_2014_MOESM2_ESM.xlsx-Table_S3-Symbol

Genes (78): CCAR2 CCNL1 CDK12 CELF1 CELF3 CLK2 CLK3 CNOT2 COA6 CORO1A CPEB1 CPSF2 CPSF4 CSTF1 CTNNA1 DAZ3 DDX23 DHX58 DHX8 EEF2 EIF4A1 EIF4B ENOX2 FCF1 FUBP1 FXR2 GPATCH2 HFM1 HSPB1 IFIH1 LUC7L2 MBNL1 MRM3 MRPS30 PCBP1 PIWIL2 PRKRA PRP4K PUF60 RBFOX2 RBM24 RBM25 RBM38 RBM4 RBM5 RBMX REXO4 RNPS1 RPL15 RPLP0 RSRC1 RTCA SCAF8 SF3A2 SF3B4 SNIP1 SNRNP27 SNRNP40 SNRPA SNRPB SNRPB2 SNRPE SNRPG SNRPN SNU13 SNURF SREK1 SRSF10 SRSF11 SRSF4 SRSF6 SRSF7 SRSF8 TIAL1 TRMT10C TRNAU1AP XPO5 ZFP36L1
Column: 41587_2023_2014_MOESM2_ESM.xlsx-Table_S4-Symbol

Genes (53): APOBEC3D BUD13 CCAR2 CLK3 CNOT3 CSTF1 DDX23 DDX49 DHX8 EIF4B FIP1L1 GSPT2 GTF2F1 HSP90AB1 HSPA9 HSPD1 LUC7L2 MAP4 MAZ MBNL1 METTL16 PDIA3 PUF60 RBFOX2 RBM17 RBM25 RBM4 RBMX2 RNPS1 SF1 SNIP1 SNRNP70 SNW1 SPATS2L SRBD1 SREK1 SRSF10 SRSF11 SRSF12 SRSF4 SRSF6 SRSF8 STAU1 STAU2 THRAP3 TRIM39 TRIP6 TSR1 U2AF2 UBAP2L XPO1 XPO5 ZRSR2
Column: 41587_2023_2014_MOESM2_ESM.xlsx-Table_S5-Symbol

Genes (43): CCAR2 CCNL1 CELF3 CLK2 CLK3 DDX23 FUBP1 GPATCH2 LUC7L2 MBNL1 PCBP1 PRKRA PUF60 RBFOX1 RBFOX2 RBM25 RBM38 RBM5 RNPS1 RSRC1 RTCA SCAF8 SF3A2 SF3B4 SNIP1 SNRNP27 SNRNP40 SNRPA SNRPB SNRPE SNRPG SNRPN SNURF SREK1 SRSF10 SRSF11 SRSF4 SRSF5 SRSF6 SRSF7 SRSF8 TIAL1 TRNAU1AP
Column: 41587_2023_2014_MOESM2_ESM.xlsx-Table_S6-Gene

Genes (32): CLK3 CNOT3 DDX23 EIF4B FIP1L1 GTF2F1 LUC7L2 MAZ MBNL1 METTL16 PUF60 RBM25 RBMX2 RNPS1 SF1 SNIP1 SNRNP70 SNW1 SREK1 SRSF10 SRSF11 SRSF12 SRSF4 SRSF5 SRSF6 SRSF8 STAU1 STAU2 THRAP3 U2AF2 UBAP2L XPO1
Column: 41587_2023_2014_MOESM2_ESM.xlsx-Table_S7-Gene

Genes (17): CNOT3 EIF4B FIP1L1 GTF2F1 MAZ METTL16 RBMX2 SF1 SNRNP70 SNW1 SRSF12 STAU1 STAU2 THRAP3 U2AF2 UBAP2L XPO1
Column: 41587_2023_2014_MOESM2_ESM.xlsx-Table_S8-Symbol

Genes (26): CCAR2 CCNL1 CELF3 CLK2 FUBP1 PCBP1 RBFOX1 RBFOX2 RBM38 RBM5 RSRC1 RTCA SCAF8 SF3A2 SF3B4 SNRNP27 SNRNP40 SNRPA SNRPB SNRPE SNRPG SNRPN SNURF SRSF7 TIAL1 TRNAU1AP
Column: 41587_2023_2014_MOESM2_ESM.xlsx-Table_S9-Symbol

Genes (58): CCAR2 CCNL1 CELF3 CLK2 CLK3 CNOT3 DDX23 EIF4B FIP1L1 FUBP1 GTF2F1 LUC7L2 MAZ MBNL1 METTL16 PCBP1 PUF60 RBFOX1 RBFOX2 RBM25 RBM38 RBM5 RBMX2 RNPS1 RSRC1 RTCA SCAF8 SF1 SF3A2 SF3B4 SNIP1 SNRNP27 SNRNP40 SNRNP70 SNRPA SNRPB SNRPE SNRPG SNRPN SNURF SNW1 SREK1 SRSF10 SRSF11 SRSF12 SRSF4 SRSF5 SRSF6 SRSF7 SRSF8 STAU1 STAU2 THRAP3 TIAL1 TRNAU1AP U2AF2 UBAP2L XPO1
Column: 41587_2023_2014_MOESM2_ESM.xlsx-Table_S10-Symbol; 41587_2023_2014_MOESM2_ESM.xlsx-Table_S11-Symbol; 41587_2023_2014_MOESM2_ESM.xlsx-Table_S12-Symbol; 41587_2023_2014_MOESM2_ESM.xlsx-Table_S13-Symbol; 41587_2023_2014_MOESM2_ESM.xlsx-Table_S14-Symbol

Genes (41): ACTN4 ARL6IP4 C1D CIRBP CNBP DDX60 EIF5B GRB2 GTSF1 H1-2 HEATR1 HMGB2 HNRNPK LARP1B LARP4 MAP4 MRPL11 MRPL30 MRPS23 MRPS24 NAT10 NHP2 NIP7 PPIL4 RBM10 RBM15 RBM3 RBM4 RPL15 RPL23A RPL32 RPS10 RPS4X SNRPB2 SRP14 SRSF2 TASOR THRAP3 TPT1 TRNAU1AP ZCRB1
Column: 41587_2023_2014_MOESM2_ESM.xlsx-Table_S15-Symbol

Genes (172): ABT1 ACTN4 AGO3 AHNAK AIMP1 ANXA2 APOBEC3C APOBEC3F ARL6IP4 ASCC1 BCCIP BST2 BYSL C1D CDC42EP4 CIRBP CNBP CPNE3 CWC15 DCD DCN DDX19B DDX20 DDX39A DDX47 DDX54 DDX60 DHX16 DHX36 DHX57 DNAJC2 DND1 DUT DYNC1H1 DZIP3 EDF1 EIF2S2 EIF3G EIF3H EIF5B ELAVL2 ENOX2 FAM32A FBL FCF1 FSAF1 GLRX3 GNL2 GPANK1 GRB2 GTF2E2 GTSF1 H1-2 HEATR1 HMGB1 HNRNPC HNRNPK HTATSF1 IFI16 IFIH1 ILF3 KHDRBS2 LARP1 LARP1B LARP4 LARP4B LSM1 LSM4 LSM7 MAK16 MAP4 MDH2 MRM1 MRPL1 MRPL11 MRPL13 MRPL3 MRPL30 MRPL32 MRPL39 MRPL4 MRPS11 MRPS23 MRPS24 MSI2 NAA38 NANOS3 NAT10 NGDN NHP2 NIP7 NOC2L NOL10 NOL12 NOL7 NONO NOP16 NOP56 NOSIP NPM1 NPM3 PABPC5 PCBP4 PINX1 PIWIL1 PPIA PPIL4 PRKRA PRRC2B PURG PWP2 QKI RACK1 RAN RBM10 RBM15 RBM26 RBM3 RBM4 RBMS1 RBPMS RIDA RPL13A RPL14 RPL15 RPL19 RPL23 RPL23A RPL32 RPLP0 RPP21 RPP30 RPS10 RPS11 RPS15A RPS4X RPS7 RPS8 RPUSD3 S100A4 SAMD4A SARNP SCAF8 SECISBP2 SLC25A5 SLIRP SNRNP40 SNRPB2 SNRPG SRP14 SRSF10 SRSF2 SRSF6 SUMO1 SUPT5H SURF6 TASOR TFB1M THRAP3 TPT1 TRNAU1AP TRUB2 TUT4 TWF2 UCHL5 USP32 ZC3H7A ZC3H8 ZCRB1 ZFC3H1 ZFP36L1 ZRANB2
Column: 41587_2023_2014_MOESM2_ESM.xlsx-Table_S16-Symbol

Genes (328): ABT1 ACIN1 ACTB ACTG1 ADAR AHNAK ALB ALDH1B1 ALYREF ANKHD1 ATAD3A BAG2 BANF1 BCL9 BCLAF1 BCOR BOLA2 BRIX1 BUB3 C18orf63 C1orf35 C8orf33 CABIN1 CAD CAPZA2 CCDC106 CCT5 CDC5L CDK12 CEP170 CHD4 CHLSN CLP1 CNOT1 COX7A2 CPSF1 DDX1 DDX17 DDX21 DDX3X DDX5 DDX50 DDX54 DHX15 DHX30 DHX37 DHX57 DHX9 DIDO1 DNTTIP1 DPYSL5 DR1 DRAP1 DSTYK EBNA1BP2 EDC4 EEF1A1 EEF2 EIF4A3 EMD ERH ETV6 EXOSC4 FAU FBL FMR1 FTSJ3 FUOM FXR2 GBA3 GNL3 GPHN GRSF1 GRWD1 GTF3C4 GTF3C5 GTPBP1 H1-10 H1-2 H1-3 H1-4 H3C15 H4C1 HCFC1 HELZ HERC2 HNRNPA1 HNRNPA2B1 HNRNPA3 HNRNPC HNRNPF HNRNPH1 HNRNPK HNRNPM HNRNPR HNRNPU HNRNPUL1 HOXB9 HOXC11 HSPA8 HSPA9 IGF2BP1 IGF2BP3 IGLL5 ILF2 ILF3 INO80C IRS4 ISL2 KDM1A KHDRBS1 KHSRP KIF2A KIF7 KPNA2 LACTB LARP1 LDB1 LEMD2 LIG3 LMO4 LUC7L2 MATR3 MAZ MCM7 MGA MIDEAS MIOS MRTO4 MTA1 MTA2 MYBBP1A NAT10 NEURL4 NKRF NOP2 NPM1 NPM3 NTPCR NUBPL NUCLEOLIN PABPC1 PABPC4 PABPN1 PARP1 PAXX PCBP1 PCBP2 PCMT1 PGAM5 PGRMC1 PHGDH POLR2A PPIH PRDX1 PRKDC PRKRA PRPF19 PRPF3 PRPF31 PRPF4 PTBP1 PUF60 PWP1 RAD50 RALY RAVER1 RBBP4 RBM14 RBM15 RBM15B RBM23 RBM34 RBM39 RBM6 RBMX RCN2 RCOR3 RFC5 RPA1 RPA2 RPA3 RPL10 RPL10A RPL11 RPL12 RPL13 RPL13A RPL14 RPL15 RPL18 RPL18A RPL19 RPL21 RPL22 RPL23 RPL23A RPL24 RPL26L1 RPL27 RPL27A RPL28 RPL29 RPL3 RPL30 RPL31 RPL32 RPL34 RPL35 RPL35A RPL36 RPL36AL RPL37A RPL38 RPL4 RPL5 RPL6 RPL7 RPL7A RPL8 RPL9 RPLP0 RPLP1 RPLP2 RPS10 RPS11 RPS12 RPS13 RPS14 RPS15 RPS15A RPS16 RPS17 RPS18 RPS19 RPS2 RPS20 RPS23 RPS24 RPS25 RPS26 RPS27A RPS27L RPS28 RPS3 RPS3A RPS4X RPS5 RPS6 RPS7 RPS8 RPS9 RRM2 RRP1B RRS1 RSL1D1 RUVBL1 RUVBL2 SAP18 SATB2 SEC13 SEC16A SEC23A SEC24A SEC31A SERBP1 SF3B1 SF3B3 SLC25A11 SLC25A13 SLC25A3 SLC25A4 SLC25A5 SLC25A6 SMAP2 SMARCC2 SMC2 SNRPD3 SREK1 SRRM2 SRSF1 SRSF11 SRSF2 SRSF3 SRSF4 SRSF5 SRSF6 SRSF7 SRSF9 SSBP3 SSR4 SSRP1 STAU1 SYNCRIP TBC1D10C TBP TFAM TFAP2A THRAP3 TIMM23 TIMM50 TMPO TOP1 TRIM21 TUBA1A TUBA4A TUBB TUBB2B TUBB4B TUBB6 TUFM UBN2 UBP1 VIM XRCC1 XRCC5 XRCC6 XRN2 YBX1 YTHDF2 YWHAE ZBTB10 ZC3HAV1 ZIC2 ZNF24 ZNF281 ZNF622 ZNHIT2
Column: 41587_2023_2014_MOESM2_ESM.xlsx-Table_S17-Symbol

Genes (867): AAMP ABCD3 ABCE1 ABCF1 ABCF2 ABT1 ACACA ACAD9 ACIN1 ACTB ACTG1 ACTL6A ADAR AFG2A AGO1 AIFM1 AIMP1 AIMP2 AKAP17A AKAP8 AKAP8L ALKBH5 ALYREF AMOT ANKHD1 ANP32B ANP32E ANXA6 AP2A1 AP2A2 AP2B1 AP2M1 API5 ASCC1 ASCC2 ASCC3 ATAD3A ATAD3B ATP1A1 ATP2A2 ATP5F1A ATP5F1C ATP5MF ATP5MK ATP5PO ATXN2 ATXN2L AURKAIP1 BAG2 BANF1 BCAS2 BCKDK BCLAF1 BCOR BLM BMS1 BOP1 BRIX1 BUB3 BUD13 BUD31 BYSL C11orf98 C1QBP C1orf35 C8orf33 CACTIN CAD CAND1 CAPRIN1 CAPZA1 CAPZB CASC3 CCAR2 CCDC124 CCDC59 CCDC9 CCT3 CCT4 CCT5 CCT7 CDC5L CDK1 CDK2 CDK4 CDKN2A CENPV CEP131 CGGBP1 CHD1 CHERP CHLSN CHTOP CKAP5 CKMT1A CLASRP CLINT1 CLK2 CLPB CLTA CLTC CNOT1 CNOT12 CNOT2 CNOT3 CNOT9 COIL COLGALT1 COPB2 COXFA4 CPSF1 CPSF2 CPSF3 CPSF4 CPSF7 CRNKL1 CSNK1A1 CSNK1E CSNK2A1 CSNK2A2 CSNK2B CSTF2 CTCF CTNNBL1 CUX1 DAP3 DAZAP1 DBT DCAF7 DDX1 DDX10 DDX17 DDX18 DDX20 DDX21 DDX24 DDX27 DDX28 DDX31 DDX39B DDX3X DDX41 DDX47 DDX5 DDX50 DDX52 DDX54 DDX55 DDX56 DDX6 DHX15 DHX16 DHX29 DHX30 DHX36 DHX37 DHX57 DHX9 DIDO1 DIS3 DKC1 DLST DNAAF10 DNAJA1 DNAJA2 DNAJA3 DNAJB6 DNAJC13 DNAJC7 DNAJC9 DPM1 DPY30 DYNLRB1 EBNA1BP2 ECH1 ECI2 EDC4 EDF1 EEF1A1 EEF2 EIF1 EIF1AX EIF2AK2 EIF2S1 EIF2S2 EIF2S3 EIF3D EIF4A1 EIF4A3 EIF4B EIF4E2 EIF4G1 EIF6 ELAVL1 ELOB ELOF1 EMD EPRS1 ERCC3 ERH ESF1 EWSR1 EXOSC1 EXOSC10 EXOSC2 EXOSC3 EXOSC4 EXOSC5 EXOSC6 EXOSC7 EXOSC8 EXOSC9 FAM120A FAM168A FARSA FAU FBL FIP1L1 FKBP3 FMR1 FRG1 FTSJ3 FUBP3 FUS FXR1 FXR2 G3BP1 G3BP2 GAR1 GATAD2B GCDH GEMIN4 GMDS GNL2 GNL3 GNL3L GPATCH4 GPATCH8 GPHN GRB2 GRWD1 GSE1 GTF3C1 GTF3C2 GTF3C3 GTF3C5 GTPBP1 GTPBP4 H1-0 H1-10 H1-2 H1-3 H1-4 H4C1 HADHB HAX1 HBS1L HDAC1 HDAC2 HELZ HERC2 HMG20A HNRNPA0 HNRNPA1 HNRNPA3 HNRNPAB HNRNPC HNRNPD HNRNPDL HNRNPF HNRNPH1 HNRNPH2 HNRNPK HNRNPL HNRNPM HNRNPR HNRNPU HNRNPUL1 HNRNPUL2 HOXA10 HP1BP3 HSD17B10 HSP90AB1 HSPA4 HSPA5 HSPA6 HSPA8 HSPA9 HSPB1 HSPD1 HSPH1 IARS1 IGF2BP1 IGF2BP2 IGF2BP3 IK ILF2 ILF3 IMMT IPO5 IRS4 JUP KAT14 KDM1A KEAP1 KHDRBS1 KHDRBS3 KHSRP KIF2A KIF7 KIN KNOP1 KPNA1 KPNA2 KPNA3 KPNA4 KPNA6 KRI1 KRR1 KRT4 LARP1 LARP4 LARP4B LARP7 LAS1L LBR LDHB LEMD2 LENG8 LIG3 LIN28B LLPH LRRC59 LSM12 LSM3 LSM7 LTV1 LUC7L LUC7L2 LUC7L3 LYAR MAGED1 MAGOH MAGOHB MAP4K4 MAP7 MARK2 MAT2A MATR3 MAX MCM3 MCM5 MCM7 MCRIP1 MIB1 MIOS MKI67 MKRN2 MOV10 MPG MPHOSPH10 MPHOSPH6 MPRIP MRM3 MRPL15 MRPL16 MRPL2 MRPL20 MRPL22 MRPL23 MRPL27 MRPL28 MRPL3 MRPL33 MRPL37 MRPL41 MRPL43 MRPL44 MRPL46 MRPL47 MRPL48 MRPL49 MRPL55 MRPL58 MRPL9 MRPS10 MRPS11 MRPS12 MRPS14 MRPS15 MRPS18B MRPS2 MRPS21 MRPS22 MRPS23 MRPS25 MRPS26 MRPS27 MRPS28 MRPS31 MRPS33 MRPS34 MRPS35 MRPS5 MRPS6 MRPS7 MRPS9 MRTO4 MSH6 MSI2 MT-CO2 MTA1 MTA2 MTDH MTHFD1 MTREX MYBBP1A MYH10 MYH9 MYL6 MYO1B MYO6 NAP1L1 NAT10 NCBP1 NCBP2 NCOA5 NCOR1 NDUFA13 NDUFA8 NEFM NEURL4 NF2 NHP2 NIP7 NKAP NKAPD1 NKRF NKTR NME1-NME2 NOB1 NOC2L NOC3L NOL7 NOL9 NOLC1 NOM1 NONO NOP14 NOP16 NOP2 NOP56 NOP58 NPM1 NPM3 NUCLEOLIN NUDT21 NUFIP2 NUP133 NUP155 NVL OAT OGT PA2G4 PABPC1 PABPC4 PABPN1 PAIP1 PAIP2 PARP1 PARP2 PAWR PCBP1 PCBP2 PCF11 PCM1 PCNA PDCD11 PELP1 PES1 PFDN2 PGAM5 PHF5A PHF6 PHF8 PHGDH PIH1D1 PIN4 PIP5K1A PKP2 PLEC PLK1 PLOD1 PLOD3 PML PNKP PNN PNO1 POLDIP3 POLR1C POLR2A POLR2B POLR2E POLR2H POLR2L POP1 PPIG PPIL4 PPP1CB PPP1CC PPP1R12A PPP2CA PPP2R1A PPP2R2A PRC1 PRKCI PRKDC PRKRA PRMT1 PRMT5 PRP4K PRPF19 PRPF31 PRPF38B PRPF4 PRPS1 PRRC2A PRRC2B PRRC2C PSMB4 PSME3 PTBP1 PTCD3 PTPN13 PUF60 PUM1 PWP1 PYCR3 RACK1 RAE1 RAI14 RALY RANGAP1 RARS1 RAVER1 RBBP4 RBBP6 RBBP7 RBFOX2 RBM10 RBM12 RBM12B RBM14 RBM15 RBM15B RBM17 RBM25 RBM28 RBM3 RBM34 RBM39 RBM4 RBM7 RBM8A RBMS1 RBMX RBMX2 RBPMS2 RCC1 RCC2 RCN2 RCOR1 RCOR3 RFC1 RFC5 RIOK1 RIOX2 RNF138 RNF2 RNH1 RNPS1 RO60 RPA1 RPA2 RPA3 RPAP3 RPF2 RPL10 RPL10A RPL11 RPL12 RPL13 RPL13A RPL14 RPL15 RPL18 RPL18A RPL19 RPL21 RPL22 RPL22L1 RPL23 RPL23A RPL24 RPL26 RPL26L1 RPL27 RPL27A RPL28 RPL29 RPL3 RPL30 RPL31 RPL32 RPL34 RPL35 RPL35A RPL36 RPL36AL RPL37A RPL4 RPL5 RPL6 RPL7 RPL7A RPL7L1 RPL8 RPL9 RPLP0 RPLP1 RPLP2 RPP30 RPRD1B RPRD2 RPS10 RPS11 RPS12 RPS13 RPS14 RPS15 RPS15A RPS16 RPS17 RPS18 RPS19 RPS2 RPS20 RPS21 RPS23 RPS24 RPS25 RPS26 RPS27 RPS27A RPS27L RPS28 RPS29 RPS3 RPS3A RPS4X RPS5 RPS6 RPS7 RPS8 RPS9 RPSA RRAS2 RRP12 RRP15 RRP1B RRP8 RRS1 RSL1D1 RTCA RTCB RTRAF RUVBL1 RUVBL2 SACK1B SAFB SAFB2 SAP18 SAP30BP SCAF8 SEC13 SEC16A SEC23A SEC24C SEH1L SENP3 SERBP1 SET SF1 SF3A1 SF3A3 SF3B1 SF3B2 SF3B3 SF3B5 SF3B6 SFSWAP SFXN1 SH3GL1 SHKBP1 SKP1 SLC16A1 SLC25A1 SLC25A11 SLC25A12 SLC25A13 SLC25A3 SLC25A5 SLC25A6 SLX9 SMAD3 SMARCA5 SMU1 SND1 SNRNP70 SNRPA1 SNRPC SNRPD1 SNRPD3 SNRPE SNRPF SNU13 SON SPTAN1 SPTBN1 SQSTM1 SRP68 SRP72 SRP9 SRPK1 SRPK2 SRRM1 SRRM2 SRRT SRSF1 SRSF10 SRSF11 SRSF2 SRSF3 SRSF4 SRSF5 SRSF6 SRSF7 SRSF9 SSR4 SSRP1 STAU1 STAU2 STEEP1 STRAP STUB1 SUGP2 SUPT16H SUPT6H SURF2 SURF6 SYNCRIP TAF15 TAF6L TARDBP TBK1 TBL2 TBP TCEA1 TCERG1 TCP1 TDRD3 TECR TEX10 TFAM TFCP2 THOC1 THOC2 THRAP3 TIAL1 TIMM50 TJP1 TJP2 TLE1 TMA16 TMEM33 TMPO TNRC6A TNRC6B TOE1 TOP1 TP53 TPI1 TPM3 TRA2A TRA2B TRAPPC3 TRIM26 TRIM28 TRIP4 TRMT10C TRMT112 TRMT1L TRNAU1AP TSLIG3A TSLIG3B TSR1 TUBA1A TUBA1C TUBA4A TUBB TUBB2A TUBB2B TUBB4B TUBB6 TUBG1 TUBGCP2 TUFM U2AF2 U2SURP UBAP2L UBTF UBXN1 UPF1 UPF2 UPF3B UQCRC2 URI1 USP10 UTP14A UTP18 UTP25 VIM WDCP WDR18 WDR33 WDR5 WDR59 WDR6 WDR77 WTAP XRCC1 XRCC5 XRCC6 XRN2 YBX1 YBX3 YLPM1 YTHDC1 YTHDF2 YWHAB YWHAE YWHAQ YWHAZ ZC3H11A ZC3H13 ZC3H14 ZC3H18 ZC3HAV1 ZCCHC3 ZFR ZNF24 ZNF326 ZNF346 ZNF622 ZNF638 ZNF768 ZNRD2
Column: 41587_2023_2014_MOESM2_ESM.xlsx-Table_S18-Gene_Symbol_Prey

Paper: PMC11389820
